Paper: PMC8553477
Gene lists read by software from the paper's tables and supplementary files (Rummagene). Names were converted to human gene symbols, whatever the organism studied; row order is not kept.

Column: DM2021-3683189.nxml--Name
Caption: screened out according to the degree in descending order. The results are shown in **Table 3**  Topological properties of top 20 genesUBCAPPELAVL1NUCB2DBIUBL5TAC3CHGASCTSCG2PENKCCKADIPOQGALPTGS2PTHLHCHGBPDK1IL1BMYC
Genes (20): ADIPOQ APP CCK CHGA CHGB DBI ELAVL1 GAL IL1B MYC NUCB2 PDK1 PENK PTGS2 PTHLH SCG2 SCT TAC3 UBC UBL5
